Paper: PMC12210383
Source: Rummagene, which extracts columns of genes from supplementary tables. Genes are given as human symbols even where the study used another organism, and not in the table's order.

Column: ijbsv21p3886s1.pdf-0-RSAD2
Genes (8): PARP9 MX1 NLRC5 OASL DTX3L IFI44L DDX60 IFI44

Column: ijbsv21p3886s1.pdf-0-RSAD2_1
Genes (8): PARP9 HERC5 DDX60 OASL DTX3L IFI44 NLRC5 MX1

Column: ijbsv21p3886s1.pdf-12-Names
Genes (16): MX1 STING1 IFIH1 IFIT3 ISG15 IRF3 IRF7 RIGI OAS3 IFIT1 GAPDH OAS1 OASL IFI27 OAS2 IFIT2
